Gene lists read by software from the paper's tables and supplementary files (Rummagene). Names were converted to human gene symbols, whatever the organism studied; row order is not kept.

Genes (93): ACIN1 ACTR3 ADAM28 ARF4 ARHGEF1 ATP6V0A1 ATP6V0B ATXN2L CCL20 CCS CCT8 CHCHD7 CHD4 CHKB CPVL CYRIB DDX24 DDX3X DELE1 DENND5A DNAJA4 DOCK4 EIF3I EIF5 ERCC1 ETS2 FBXO7 FCGRT FYB1 GAK GGA2 GUSB HLA-A HNRNPA1 HNRNPA2B1 HSP90B1 IL6ST ILF2 JMJD6 KDM2A KPNA2 LAIR1 MACROH2A1 MAN2B1 MDH2 MFSD1 NEU1 NFIC NGDN NOP53 NR4A2 NUCLEOLIN NUP214 OLR1 OS9 P2RX7 PABPC1 PABPC4 PADI2 PDE4B PDIA3 PHB2 PLAUR PPIA PREX1 PRRC2A PTGES3 QKI RGL2 RIN2 RNF13 RSRC2 RSRP1 RTN4 SAFB SIRPA SMARCA5 SPSB3 STAB1 STX4 STXBP2 TCIRG1 TCP1 TEX264 TFRC TGOLN2 TKT TOP2B TSPYL2 UBXN1 WDR26 YTHDC1 ZFAND5
Column: aging-16-206045-s001.xlsx-Sheet1-Unnamed_1; aging-16-206045-s001.xlsx-Sheet1-Unnamed_2

Paper: PMC11346782
